Paper: PMC11421991
Source: Rummagene, which extracts columns of genes from supplementary tables. Genes are given as human symbols even where the study used another organism, and not in the table's order.

Column: JCMM-28-e70094.nxml-TABLE_2-Gene
Genes (17): AKAP9 ANK2 TRDN CALM1 CAV3 SCN4B KCNJ5 SCN5A CALM3 KCNE2 CALM2 CACNA1C KCNE1 KCNH2 SNTA1 KCNJ2 KCNQ1
